Paper: PMC8956421
Gene lists read by software from the paper's tables and supplementary files (Rummagene). Names were converted to human gene symbols, whatever the organism studied; row order is not kept.

Column: 8909631.f1.docx-0-Gene_symbol
Caption: Figure S1: (a) sample clustering to detect outliers. (b) Sample dendrogram and trait heatmap. The color intensity was proportional to disease status. Figure S2: determination of soft-thresholding power in the weighted gene coexpression network analysis (WGCNA). (a) Analysis of the scale-free fit index for various soft-thresholding powers (β). (b) Analysis of the mean connectivity for various soft-thresholding powers. (c) Histogram of connectivity distribution when β = 9. (d) Checking the scale free topology when β = 9. Figure S3: interaction relationship analysis of coexpression genes and construction of a classical MDS plot. (a) Different colors of horizontal axis and vertical axis represent different modules. The brightness of yellow in the middle represents the degree of connectivity of different modules. There was no significant difference in interactions among different modules, indicating a high-scale independence degree among these modules. (b) Classical MDS plot whose input is the TOM dissimilarity. Each dot (gene) is colored by the module assignment. Table S1: differentially expressed immune-related genes between normal samples and PAAD samples (based on MMD and TCGA). Table S2: differentially expressed genes (DEGs) between normal samples and PAAD samples (based on MMD). Table S3: risk score of each PAAD sample (TCGA-PAAD). Table S4: risk score of each PAAD sample (MMSD). Table S5: risk score of each PAAD sample (IMvigor210). Table S6: risk score of each PAAD sample (GSE78220)  Click here for additional data file
Genes (22): AREG, CLDN4, CST4, CTSE, DMBT1, EREG, MET, MIA, MUC4, MUC5AC, PI3, PTGS2, S100A10, S100A14, S100A16, S100A6, S100P, SDC1, SLPI, TNFRSF21, ULBP2, WFDC2
